Paper: PMC7888302
Source: Rummagene, which extracts columns of genes from supplementary tables. Genes are given as human symbols even where the study used another organism, and not in the table's order.

Column: fmicb-11-575255.nxml--Term
Caption: non-receptor type 11 (PTPN11) interactors were enriched among upregulated proteins in EBV-infected Akata cells (**Table 1**)  BioGRID interactome analysis of top 300 upregulated genes at 2 dpiPTPN11PIK3R1TRAF2ISG15IFIT3
Genes (5): IFIT3 ISG15 PIK3R1 PTPN11 TRAF2
